Paper: PMC8072600
Gene lists read by software from the paper's tables and supplementary files (Rummagene). Names were converted to human gene symbols, whatever the organism studied; row order is not kept.

Column: biology-10-00346.nxml--Gene_Name
Caption: identified cytoplasmic targets of ERK are cytoskeletal elements, membrane receptors, and adherens junction proteins (**Table 1**)  Direct ERK interactors identified for both mouse and human. Targets were primarily obtained from a compendium of ERK targets [26]CAPN2NOXA1AKAP12AMPHMAP1BTNKS1BP1DCP1ARPS3RPS6KA1RPS6KA3RPS6KA2SPHK1STAT1STIM1TP53AHNAKATF2CEBPBELK1EP300ETS1FAM195BFOXO3HNRNPH1JUNMCL1NDF1NR5A1NUP153PRRC2ARPS6KA5SMAD4TAL1TPRXRN2
Genes (34): CNOT12, SPHK1, STAT1, MAP1B, PRRC2A, CAPN2, STIM1, DCP1A, JUN, NUP153, AHNAK, SMAD4, FOXO3, RPS3, CEBPB, HNRNPH1, MCL1, RPS6KA1, ETS1, TAL1, TPR, XRN2, NOXA1, ELK1, AKAP12, RPS6KA2, NR5A1, MCRIP1, EP300, TP53, RPS6KA3, AMPH, RPS6KA5, ATF2
